Gene lists read by software from the paper's tables and supplementary files (Rummagene). Names were converted to human gene symbols, whatever the organism studied; row order is not kept.

Genes (6): AGRN, CCN1, CCN2, EGFR, GAPDH, YAP1
Column: ADVS-12-2413443-s001.pdf-1-AGRIN

Genes (986): ABCA4, ABRACL, ABTB2, ACTBL2, ADCY9, ADGRF1, ADGRF5, AFAP1, AFDN, AFF1, AGMAT, AGO1, AGRN, AHDC1, AHNAK, AHR, AIFM2, AKAP9, AKR1C1, AKR1C2, AKR1C3, AKR1C4, AKR7A3, AKR7L, ALG14, ALG5, ALKBH8, AMOT, AMOTL2, ANAPC15, ANAPC5, ANAPC7, ANG, ANK3, ANKRD13C, ANKRD17, ANKRD39, ANKRD44, ANKRD50, ANKS1A, ANO6, AP2B1, APBA1, APC, APLP2, APOO, APP, ARFIP2, ARHGAP20, ARHGAP29, ARHGAP31, ARHGAP42, ARHGEF12, ARID1A, ARL6IP4, ARPC3, ASCC3, ASH1L, ASPSCR1, ASXL2, ATF4, ATF7IP, ATG101, ATP10A, ATP11C, ATP13A4, ATP5F1A, ATP5F1C, ATP5F1D, ATP5F1E, ATP5MC1, ATP5MC2, ATP5MC3, ATP5ME, ATP5MF, ATP5MJ, ATP5MK, ATP6V0B, ATP6V1G1, ATP7A, ATP9A, ATRX, ATXN1, ATXN1L, AUTS2, AVL9, B9D1, BACE1, BAG1, BARX1, BAZ1B, BBIP1, BBLN, BBS9, BCCIP, BCL9L, BICC1, BICD1, BIN3, BIRC6, BLOC1S1, BMP6, BOD1L1, BPTF, BRPF3, BRWD3, BTBD7, BTBD8, BTG1, C1QBP, C2CD4D, C8G, CALCA, CALCB, CAPN2, CAST, CATSPERB, CBR1, CCDC12, CCDC167, CCDC47, CCL28, CD63, CDC123, CDC42BPG, CDC42EP3, CDCA7L, CDH1, CDH3, CDK13, CDK2AP2, CDKL5, CEP104, CEP112, CERS6, CFAP251, CHCHD1, CHCHD10, CHCHD5, CHD1, CHD4, CHD8, CHD9, CHMP1B, CHST3, CIAO2A, CIAO2B, CLDN1, CLOCK, CLSTN1, CLTC, CMC1, CMC2, CMYA5, CNNM4, CNOT1, CNOT7, CNPY2, COA3, COA6, COL21A1, COL8A1, COMMD3, COMMD4, COMMD7, COMTD1, COPE, COPS5, COPS9, COPZ1, COX14, COX17, COX4I1, COX5A, COX5B, COX6A1, COX6B1, COX6C, COX7A2, COX7B, COX7C, COX8A, CPLANE1, CREBBP, CRELD2, CRKL, CRYBG1, CSNK1G1, CST6, CTDSP2, CUEDC2, CX3CL1, CYC1, CYTH3, DAAM1, DAGLB, DBI, DCBLD2, DCTN6, DDI2, DDX42, DECR1, DEFB1, DENND1B, DERL2, DGUOK, DHX8, DIAPH1, DNAH11, DNAJC1, DNAJC15, DNPH1, DOCK9, DPP4, DPY19L1, DPYD, DST, DUSP23, DUSP4, DUSP6, DUSP9, DUT, DXO, DYNLL1, DYNLT1, EBPL, ECHS1, EDF1, EEA1, EEF1AKMT1, EEF1AKMT2, EEF1E1, EFCAB14, EHD1, EHD2, EIF4H, EIF5A, EIF5AL1, EIPR1, ELF4, ELFN2, ELK3, ELL3, ELP5, EMB, EMC4, EMC6, EMG1, EML4, ENDOD1, ENDOG, ENTPD5, EP300, ERBIN, ERCC4, ERCC6L2, ERN1, ERP29, ESYT1, ESYT2, ETFB, ETV2, ETV3, ETV3L, EVC, EXOC6B, EXOSC1, EXOSC7, EXOSC8, EXPH5, EYA3, FAM161B, FAM168A, FAM234B, FAM24B, FAT2, FAT4, FBXL15, FBXO16, FBXO25, FBXW11, FDFT1, FECH, FEM1C, FER, FGA, FGD6, FGG, FGL1, FHIP1A, FIGNL1, FKBP11, FKBP1A, FKBP2, FLNA, FLNB, FMC1, FMN1, FNIP2, FOXK1, FRAT2, FRK, FRYL, FTL, FXYD4, FYCO1, GAB1, GABARAP, GADD45G, GALNT10, GCH1, GEMIN5, GEMIN7, GHITM, GKAP1, GLB1L3, GLI3, GLIS3, GLYCTK, GNA11, GNA12, GNG12, GNG5, GOLIM4, GPATCH11, GPATCH8, GPC4, GPR35, GPS2, GPSM2, GPX2, GRAMD2B, GSTA1, GSTP1, GTF2A1, GTF2A2, GTF2E2, GTF2F2, GTF2I, GTF3A, GTF3C6, H2AC25, H3-3A, H6PD, HACD1, HAS3, HDDC3, HEBP2, HELZ, HERC3, HGD, HIGD1A, HIGD2A, HIP1, HIPK1, HIPK3, HIVEP1, HIVEP2, HIVEP3, HNRNPUL2, HOXD1, HSBP1, HSBP1L1, HSD17B10, HSPBP1, HSPE1, HTATIP2, HUWE1, HYCC1, HYPK, ICAM1, ICE1, ID1, IDI1, IDS, IER3IP1, IFFO2, IFNAR2, IFT43, IGSF3, IKZF2, IL1RAP, IL27RA, IL6ST, ILKAP, INO80C, INSL4, INTS10, IP6K2, IQGAP1, ISG20, ITGA2, ITGA3, ITGB8, ITPA, ITPR3, IVL, JADE2, JAGN1, JAK1, JTB, KBTBD2, KCNE3, KCNE4, KCNK5, KCNQ5, KCNU1, KCTD10, KCTD2, KDM2A, KGD4, KIAA0319L, KIDINS220, KIF13A, KIF1B, KIF2A, KIRREL1, KLF10, KLF11, KLHDC10, KLHL11, KMT2A, KMT2C, KMT2E, KPNA6, KRT32, KRTCAP2, LAMTOR4, LAMTOR5, LCOR, LEPROTL1, LIMK1, LIN7B, LMBRD2, LMO4, LMTK2, LNPEP, LRCH3, LSM1, LSM4, LSM7, LTBP3, LTN1, LUZP1, LYPD6B, LYST, MACC1, MACF1, MAGI3, MAIP1, MAML2, MAMLD1, MAN2A1, MANBAL, MANF, MAP2K6, MAP3K1, MAP3K13, MAP3K3, MAP3K9, MAPK1, MAPKBP1, MCC, MCEE, MCRIP2, MCRS1, MDFIC, MDN1, ME1, MED11, MED13, MED27, MED4, MEF2C, MEMO1, MET, METTL14, MFF, MFN2, MGST3, MICU2, MID2, MIDEAS, MIEN1, MIGA1, MINDY2, MIOS, MISP, MITD1, MIX23, MKKS, MMAB, MORC3, MPDU1, MPRIP, MPV17L2, MPZL3, MRM2, MRM3, MRPL22, MRPL23, MRPL27, MRPL34, MRPL41, MRPL42, MRPL43, MRPL44, MRPL46, MRPL48, MRPL50, MRPL52, MRPL53, MRPL57, MRPS11, MRPS12, MRPS15, MRPS16, MRPS18A, MRPS21, MRPS26, MRPS28, MRTFB, MSN, MSRB1, MSRB2, MTF1, MTFP1, MTG1, MTHFS, MTIF3, MTLN, MTMR3, MTMR7, MTOR, MTX3, MUC21, MXD3, MYDGF, MYH9, MYL12B, MYL6B, MYO1B, MYO9A, MYOF, N4BP1, NAA20, NAA38, NANS, NAXD, NAXE, NBPF1, NBPF10, NBPF14, NCOA2, NDUFA1, NDUFA10, NDUFA13, NDUFA2, NDUFA3, NDUFA7, NDUFA8, NDUFA9, NDUFAB1, NDUFAF4, NDUFAF5, NDUFB1, NDUFB11, NDUFB3, NDUFB4, NDUFB8, NDUFB9, NDUFC1, NDUFC2, NDUFS3, NDUFV2, NECTIN3, NEK1, NFATC2, NFIC, NFKB1, NIBAN1, NIN, NIPAL3, NIPBL, NME2, NNMT, NOL9, NOP10, NOP56, NOSIP, NOTCH2, NPAT, NQO1, NRL, NRP1, NSMCE3, NSMCE4A, NT5C, NT5E, NTMT1, NTPCR, NUDCD3, NUDT15, NUDT5, NUFIP2, NUTF2, OGDH, ORMDL1, OSMR, OTUD4, OVCA2, OVOL2, OXSM, PAG1, PAH, PAM16, PCCB, PCNX1, PDCD5, PDHB, PDPK1, PDPR, PDRG1, PDSS1, PEMT, PER3, PFDN4, PFDN5, PFN1, PHACTR4, PHF20, PHF23, PHLDB1, PHPT1, PIGC, PIH1D1, PIM3, PINX1, PKD2, PLEKHM1, PLPP5, PLS3, PMPCA, POLR1A, POLR1D, POLR1F, POLR2H, POM121, POM121C, POMP, POP5, PPCDC, PPIB, PPL, PPP2R3A, PRDM2, PRDX1, PRDX3, PREB, PRKAR2A, PRKCA, PRKCE, PRKRA, PRMT1, PRR14L, PSENEN, PSMA4, PSMB6, PSMD14, PSMD9, PSMG2, PSTK, PTDSS2, PTGES2, PTOV1, PTPN12, PTPN13, PTPN14, PTPN21, PTPRF, PTPRG, PTRHD1, PTS, PURB, PYM1, R3HCC1, RAB11FIP5, RAB26, RAB38, RAB4B, RAB5IF, RABAC1, RAI14, RANGRF, RAPGEF2, RAPGEF5, RAPGEF6, RASA1, RASA2, RASAL2, RASD1, RASSF8, RBAK, RBFOX2, RBIS, RBM41, RBM43, RBMS3, RBX1, RDH12, REL, REST, REV3L, REX1BD, RFK, RGMB, RIF1, RIMBP3, RLF, RNASEK, RNF167, RNF168, RNF169, RNF186, RNF213, RNF216, RNF25, ROR1, ROS1, RPAIN, RPL18, RPL22L1, RPL37A, RPLP1, RPP21, RPP25L, RPP38, RPS16, RPS19, RPS19BP1, RPS27L, RPS6KA3, RPS7, RPS9, RSF1, RUNX1, S100P, SALL2, SAMD4A, SAP18, SARNP, SAT2, SAXO5, SCAND1, SCO2, SCRN1, SDC3, SDCBP2, SDF2L1, SDHAF1, SEC11C, SEC13, SEC61B, SELENOK, SELENON, SELENOS, SENP3, SEPTIN11, SEPTIN7, SERF2, SERP1, SERPINF2, SERTAD2, SERTAD4, SESN3, SETD7, SF3B5, SFXN4, SGMS2, SH3RF1, SHROOM2, SHROOM4, SIPA1L1, SKI, SKIC8, SLC25A11, SLC25A20, SLC35D1, SLC35E1, SLC41A1, SLC5A3, SLC7A11, SLC9A1, SLC9A6, SLC9A7, SLFN5, SLIRP, SMARCA4, SMDT1, SMIM11, SMIM20, SMIM26, SMUG1, SMURF2, SNRPB, SNRPD1, SNRPE, SNRPF, SNRPG, SNUPN, SNX13, SNX18, SNX22, SNX25, SNX29, SON, SOWAHB, SP4, SPAG7, SPAG9, SPCS1, SPECC1L, SPEN, SPINK4, SPRED1, SPRED2, SPRY2, SPRY4, SPRYD4, SPTAN1, SPTB, SPTLC2, SRGAP2, SRP14, SRP9, SRRM1, SS18L2, SSH1, SSNA1, SSR4, STAC, STARD10, STEAP3, STK17A, STK39, STRN, SUMO1, SUN1, SVBP, SVIL, SYNJ1, SYNRG, SYT12, SYT16, TAB3, TAF1, TALDO1, TANC2, TAOK1, TARBP2, TAX1BP1, TCAF1, TCIM, TEAD1, TEF, TESC, TGFB2, THAP4, THOC2, TIMM17A, TIMM23, TIMM8B, TLR2, TM2D3, TM4SF5, TMA7, TMEM109, TMEM141, TMEM147, TMEM14A, TMEM17, TMEM176A, TMEM176B, TMEM183A, TMEM184C, TMEM208, TMEM223, TMEM230, TMEM248, TMEM256, TMEM258, TMEM63C, TMEM9, TNC, TNIK, TNS3, TOMM5, TOR1AIP2, TRANK1, TRAPPC1, TRAPPC2L, TRIM44, TRIM56, TRIO, TRIP11, TRIR, TRMU, TRRAP, TRUB2, TSC22D2, TSFM, TSPAN5, TTBK2, TTC39C, TTI2, TVP23C, TXLNG, TXN, TXNL1, TXNL4A, TYW1, UBE2H, UBE2M, UBE2N, UBE4B, UBN1, UBR2, UBXN8, UCK2, ULBP3, UQCR11, UQCRB, UQCRC1, UQCRQ, URGCP, URM1, USF3, USP25, USP42, UTRN, VCL, VDAC3, VDR, VEZF1, VPS13B, VPS37A, VPS41, WDFY3, WIPF2, WLS, WWC2, XBP1, XDH, YAP1, YLPM1, ZBTB21, ZBTB33, ZC3H7B, ZDHHC5, ZFP36L1, ZFP91, ZIK1, ZMYM3, ZNF12, ZNF134, ZNF347, ZNF354C, ZNF426, ZNF430, ZNF431, ZNF462, ZNF511, ZNF524, ZNF551, ZNF608, ZNF665, ZNF699, ZNF706, ZNF713, ZNF737, ZNF827, ZNFX1, ZNHIT6, ZSCAN25, ZSWIM7, ZYG11B
Column: ADVS-12-2413443-s002.csv--Annotated_Gene

Paper: PMC12120797
